Source: Rummagene, which extracts columns of genes from supplementary tables. Genes are given as human symbols even where the study used another organism, and not in the table's order.

Genes (16): CETP, CYP7A1, APOA5, GPD1, ABCG5, GALNT2, APOA4, APOB, CREB3L3, ANGPTL3, APOC2, CYP27A1, ABCG8, GCKR, APOA1, APOC3
Column: children-09-00188.nxml--ABCA1
Caption: Sequencing technologies was performed on a panel of 36 genes involved in lipid metabolism (**Table 1**)  List of lipid metabolism involved genes analyzed for our patientLDLRLDLRAP1LIPALIPCLIPGLIPILMF1LPLLRP6MTTPMYLIPPCSK9PLTPPNPLA2SAR1BSCARB1ZHX3

Genes (17): LIPI, ZHX3, LMF1, MTTP, SCARB1, LPL, MYLIP, LIPA, PLTP, PCSK9, LDLRAP1, PNPLA2, SAR1B, LRP6, LIPG, LDLR, LIPC
Column: children-09-00188.nxml--LCAT

Paper: PMC8870319
